Source: Rummagene, which extracts columns of genes from supplementary tables. Genes are given as human symbols even where the study used another organism, and not in the table's order.

Genes (761): AAK1, ABCC1, ABL1, ABL2, ACTR2, ACVR1, ACVR1B, ACVR1C, ACVR2A, ACVR2B, ACVRL1, ADCK1, ADCK2, ADCK5, ADK, ADPGK, AGK, AK1, AK2, AK3, AK4, AK5, AK7, AK8, AK9, AKT1, AKT2, AKT3, ALDH18A1, ALK, ALPK1, ALPK2, ALPK3, AMHR2, ANKK1, ARAF, ARSG, ATM, ATMIN, ATP23, ATR, AURKA, AURKB, AURKC, AXL, BAZ1B, BCKDK, BCR, BLK, BMP2K, BMPR1A, BMPR1B, BMPR2, BMX, BRAF, BRD2, BRD3, BRD4, BRDT, BRSK1, BRSK2, BTK, BUB1, BUB1B, C17orf75, C8orf44-SGK3, CAD, CALM1, CALM3, CAMK1, CAMK1D, CAMK1G, CAMK2A, CAMK2B, CAMK2D, CAMK2G, CAMK4, CAMKK1, CAMKK2, CAMKV, CARD11, CASK, CCL2, CD2, CDC42BPA, CDC42BPB, CDC42BPG, CDC7, CDK1, CDK10, CDK11A, CDK11B, CDK12, CDK13, CDK14, CDK15, CDK16, CDK17, CDK18, CDK19, CDK2, CDK20, CDK3, CDK4, CDK5, CDK5R1, CDK6, CDK7, CDK9, CDKL1, CDKL2, CDKL3, CDKL4, CDKL5, CERK, CERKL, CERT1, CHEK1, CHEK2, CHKA, CHKB, CHUK, CIB1, CIB4, CILK1, CIT, CKB, CKM, CKMT1A, CKMT1B, CKMT2, CKS1B, CKS2, CLK1, CLK2, CLK3, CLK4, CLP1, CMPK1, CMPK2, COASY, COQ8A, COQ8B, CPNE3, CRKL, CROT, CSF1R, CSK, CSNK1A1, CSNK1A1L, CSNK1D, CSNK1E, CSNK1G1, CSNK1G2, CSNK1G3, CSNK2A1, CSNK2A2, CSNK2B, DAPK1, DAPK2, DAPK3, DCAKD, DCK, DCLK1, DCLK2, DCLK3, DDR1, DDR2, DGKA, DGKB, DGKD, DGKE, DGKG, DGKH, DGKI, DGKK, DGKQ, DGKZ, DGUOK, DLG1, DLG3, DMPK, DOLK, DSTYK, DTYMK, DYRK1A, DYRK1B, DYRK2, DYRK3, DYRK4, EEF2K, EGFR, EIF2AK1, EIF2AK2, EIF2AK3, EIF2AK4, EPHA1, EPHA10, EPHA2, EPHA3, EPHA4, EPHA5, EPHA6, EPHA7, EPHA8, EPHB1, EPHB2, EPHB3, EPHB4, EPHB6, ERBB2, ERBB3, ERBB4, ERN1, ERN2, ETNK1, ETNK2, EXOSC10, FASTK, FASTKD1, FASTKD2, FASTKD3, FASTKD4, FASTKD5, FCSK, FER, FES, FGFR1, FGFR2, FGFR3, FGFR4, FGFRL1, FGGY, FGR, FLT1, FLT3, FLT4, FN3K, FN3KRP, FPGT-TNNI3K, FRK, FXN, FYN, GAK, GALK1, GALK2, GCK, GK, GK2, GK5, GLYCTK, GNE, GRK2, GRK3, GRK4, GRK5, GRK6, GRK7, GSAP, GSK3A, GSK3B, GTF2H1, GUCY2C, GUCY2D, GUCY2F, GUK1, HASPIN, HCK, HIPK1, HIPK2, HIPK3, HIPK4, HK1, HK2, HK3, HKDC1, HSPB8, HUNK, HUS1, IDNK, IGF1R, IGFN1, IKBKB, IKBKE, ILK, INSR, INSRR, IP6K1, IP6K2, IP6K3, IPMK, IPPK, IRAK1, IRAK2, IRAK3, IRAK4, ITK, ITPK1, ITPKA, ITPKB, ITPKC, JAK1, JAK2, JAK3, KALRN, KDR, KHK, KIT, KSR1, KSR2, LAMTOR3, LATS1, LATS2, LCK, LIMK1, LIMK2, LMTK1, LMTK2, LMTK3, LRGUK, LRPPRC, LRRK1, LRRK2, LTK, LYN, MAGI1, MAGI3, MAK, MAP2K1, MAP2K2, MAP2K3, MAP2K4, MAP2K5, MAP2K6, MAP2K7, MAP3K1, MAP3K10, MAP3K11, MAP3K12, MAP3K13, MAP3K14, MAP3K15, MAP3K19, MAP3K2, MAP3K20, MAP3K3, MAP3K4, MAP3K5, MAP3K6, MAP3K7, MAP3K8, MAP3K9, MAP4K1, MAP4K2, MAP4K3, MAP4K4, MAP4K5, MAPK1, MAPK10, MAPK11, MAPK12, MAPK13, MAPK14, MAPK15, MAPK3, MAPK4, MAPK6, MAPK7, MAPK8, MAPK9, MAPKAPK2, MAPKAPK3, MAPKAPK5, MARK1, MARK2, MARK3, MARK4, MAST1, MAST2, MAST3, MAST4, MASTL, MATK, MELK, MERTK, MET, MEX3B, MINK1, MKNK1, MKNK2, MLKL, MOK, MORN1, MORN2, MOS, MPP1, MPP2, MPP3, MPP4, MPP7, MST1, MST1R, MTOR, MUSK, MVK, MYLK, MYLK2, MYLK3, MYLK4, MYO3A, MYO3B, MYT1, N4BP2, NADK, NADK2, NAGK, NEK1, NEK10, NEK11, NEK2, NEK3, NEK4, NEK5, NEK6, NEK7, NEK8, NEK9, NIM1K, NLK, NME1, NME1-NME2, NME2, NME3, NME4, NME5, NME6, NME7, NME8, NME9, NMRK1, NMRK2, NOL9, NPR1, NPR2, NRBP1, NRBP2, NRK, NTPCR, NTRK1, NTRK2, NTRK3, NUAK1, NUAK2, NUP62, OBSCN, OSR1, OXSR1, PACSIN1, PAK1, PAK2, PAK3, PAK4, PAK5, PAK6, PALS1, PAN3, PANK1, PANK2, PANK3, PANK4, PAPSS1, PAPSS2, PASK, PBK, PCK1, PCK2, PDGFRA, PDGFRB, PDGFRL, PDIK1L, PDK1, PDK2, PDK3, PDK4, PDPK1, PDXK, PEAK1, PFKFB1, PFKFB2, PFKFB3, PFKFB4, PFKL, PFKM, PFKP, PGK1, PGK2, PGM2L1, PHKA1, PHKA2, PHKB, PHKG1, PHKG2, PI4K2A, PI4K2B, PI4KA, PI4KB, PIK3C2A, PIK3C2B, PIK3C2G, PIK3C3, PIK3CA, PIK3CB, PIK3CD, PIK3CG, PIK3R1, PIK3R3, PIK3R4, PIK3R5, PIKFYVE, PIM1, PIM2, PIM3, PINK1, PIP4K2A, PIP4K2B, PIP4K2C, PIP5K1A, PIP5K1B, PIP5K1C, PIP5KL1, PKD1, PKD2, PKDCC, PKLR, PKM, PKMYT1, PKN1, PKN2, PKN3, PLAU, PLK1, PLK2, PLK3, PLK4, PLK5, PLXNA3, PLXNA4, PMVK, PNCK, PNKP, POMK, PPIP5K1, PPIP5K2, PRAG1, PRKAA1, PRKAA2, PRKAB1, PRKAB2, PRKACA, PRKACB, PRKACG, PRKAG1, PRKAG2, PRKAG3, PRKAR1A, PRKAR1B, PRKAR2A, PRKAR2B, PRKCA, PRKCB, PRKCD, PRKCE, PRKCG, PRKCH, PRKCI, PRKCQ, PRKCZ, PRKD1, PRKD2, PRKD3, PRKDC, PRKG1, PRKG2, PRKRA, PRKX, PRP4K, PRPS1, PRPS1L1, PRPS2, PSKH1, PSKH2, PTK2, PTK2B, PTK6, PTK7, PXK, RAB11FIP5, RAF1, RBKS, RET, RFK, RIOK1, RIOK2, RIOK3, RIPK1, RIPK2, RIPK3, RIPK4, RNASEL, ROCK1, ROCK2, ROR1, ROR2, ROS1, RP2, RPS6KA1, RPS6KA2, RPS6KA3, RPS6KA4, RPS6KA5, RPS6KA6, RPS6KB1, RPS6KB2, RPS6KC1, RPS6KL1, RSKR, RYK, SBK1, SBK2, SBK3, SCYL1, SCYL2, SCYL3, SEPHS2, SGK1, SGK2, SGK3, SH3BP4, SH3BP5, SH3BP5L, SHPK, SIK1, SIK2, SIK3, SLAMF6, SLK, SMG1, SNRK, SNX16, SPEG, SPHK1, SPHK2, SRC, SRM, SRMS, SRPK1, SRPK2, SRPK3, STK10, STK11, STK16, STK17A, STK17B, STK24, STK25, STK26, STK3, STK31, STK32A, STK32B, STK32C, STK33, STK35, STK36, STK38L, STK39, STK4, STK40, STKLD1, STRADA, STRADB, STYK1, SYK, TAB1, TAF1, TAF1L, TAF9, TAOK1, TAOK2, TAOK3, TBCK, TBK1, TEC, TEK, TESK1, TESK2, TEX14, TGFBR1, TGFBR2, TGFBR3, TIE1, TJP2, TK1, TK2, TKFC, TLK1, TLK2, TNIK, TNK1, TNK2, TNNI3K, TP53RK, TPD52L3, TPK1, TPR, TRIB1, TRIB2, TRIB3, TRIM24, TRIM27, TRIM28, TRIM33, TRIO, TRPM6, TRPM7, TRRAP, TSSK1B, TSSK2, TSSK3, TSSK4, TSSK6, TTBK1, TTBK2, TTK, TTN, TWF1, TWF2, TXK, TYK2, TYRO3, UCK1, UCK2, UCKL1, UHMK1, ULK1, ULK2, ULK3, ULK4, VRK1, VRK2, VRK3, WEE1, WEE2, WHR1, WNK1, WNK2, WNK3, WNK4, XYLB, YES1, ZAP70
Column: mmc2.xlsx-Rank_list-Gene; mmc5.xlsx-Beta1_enzaVsBSL-Gene; mmc5.xlsx-Beta3_ConVsBSL-Gene; mmc5.xlsx-Rank_Beta1-Beta3-Gene
Caption: in DSB-response signaling rendered 22Rv1 cells more resistant to ENZA (Figures 4A and S5A; **Table S1**)  Table S1. Rank list of genes in the kinome-wide CRISPR-Cas9 knockout screen, related to Figure 1

Genes (181): ACTL6A, ADAM22, ADAMTS19, ADCY3, ADISSP, AFAP1L1, AKAP5, ALYREF, ANKH, ANP32B, ANP32E, ANXA5, ARRB2, ASAP2, ATAD2, ATP11C, BACE1, BCL2, BCL6, C18orf54, CAD, CALM1, CAMK4, CBX3, CCHCR1, CCKBR, CCM2, CEMIP, CENPO, CHCHD3, CHST9, CISD2, CMBL, CMC2, CNRIP1, COLEC11, CORO2A, CXXC4, CYB5A, DARS2, DDX39A, DHX9, DIXDC1, DMC1, DNA2, DPYSL2, DPYSL3, DPYSL5, DYNC2I2, E2F3, E2F8, EEIG2, ENOPH1, ENTREP3, FABP5, FANCC, FBL, FCHSD2, FH, FKBP9, FMNL3, FOXRED1, GAREM2, GFI1, GPLD1, GPR162, GPR180, H2AZ1, HDDC2, HIP1, HMGB1, HMGN2, HMGN5, HNRNPA2B1, HNRNPR, HSPA4L, IAH1, ILF3, ISOC2, ITGB1BP1, KCNS3, KDM1B, KHK, KLK1, L2HGDH, LBX2, LRRC8C, MAD2L1, MAD2L2, MBNL3, MCUB, MDC1, MLST8, MNS1, MOCOS, MRPL17, NAGA, NAGLU, NDC1, NDUFB10, NES, NIPSNAP2, NMU, NSD2, NT5DC2, NUP160, NUP205, OSBPL3, PBX1, PCMT1, PFAS, PFN1, PIK3R1, PKN3, PLEKHG2, PLIN2, PNMA2, POLA1, POLD1, POLE2, PPAT, PPP1R14B, PRPH, PSPH, PTK7, PYCR1, RAI14, RANBP1, RECQL4, RFC3, RFC4, RNF150, RTN3, RUFY3, SAMD1, SBK1, SCRN1, SEPTIN11, SEPTIN3, SET, SF3B6, SHISA8, SKP2, SLC16A2, SLC1A3, SLC1A5, SLC25A15, SLC29A1, SLC47A1, SLC5A5, SNRPA, SNRPD1, SOD3, SPIDR, SRSF1, SSRP1, STOML2, STT3A, TCF4, TCOF1, TFDP1, TMEM45A, TMSB10, TMTC1, TNNT1, TOPBP1, TRAP1, TRIM59, TUB, TUBA1B, TUBB, TUBG1, TXN, TXNL4A, TYMS, VMP1, WIPF3, WNT10B, WWTR1, YWHAQ, ZCRB1
Column: mmc3.xlsx-Sheet1-Table_S3
Caption: Table S3. Genes in CK1α negative signature, related to Figure 4

Paper: PMC10140619
